Paper: PMC6014011
Source: Rummagene, which extracts columns of genes from supplementary tables. Genes are given as human symbols even where the study used another organism, and not in the table's order.

Column: 12864_2018_4872_MOESM3_ESM.xlsx-Table_S2-CommonName
Caption: To investigate the gene ontology of the human seminal fluid dataset (unique SFPs = 11**3**)  Table S2. The overall results from the Gene Ontology analysis. ST2 Gene Ontology (GO) Analysis results. (XLSX 153 kb)
Genes (436): ABRACL ACAT2 ACE ACR ACRBP ACRV1 ACTBL2 ACTN4 ADAMTS1 ADH5 AGRN AGT AHCY AKR1A1 AKR1B1 ALCAM ALDH1A1 ALDH1A3 ANG ANPEP ANXA1 ANXA11 ANXA3 ANXA5 ANXA6 APCS APLP2 APOA1 APOH APPL1 APRT ARHGDIA ASRGL1 AZGP1 B4GALT1 BASP1 BBS10 BCAM BKGD BLMH BPIFB1 BPIFB2 BSPH1 C3 C9 CA2 CA4 CAB39L CABYR CACNA2D1 CALR CAMP CANT1 CAPN1 CAPNS1 CAPZA1 CAPZA2 CARTPT CBLN4 CCT2 CCT3 CCT4 CCT5 CCT6A CCT7 CCT8 CD14 CD38 CD59 CD63 CDH1 CES5A CFL1 CGA CHST1 CKB CLIC1 CLIC4 CLN5 CLSTN1 CLTC CNDP2 CNP COPG1 CPE CPM CPNE3 CREG1 CRISP1 CRISPLD1 CRISPLD2 CRTAC1 CRYM CST3 CST4 CST6 CSTB CTBS CTSB CTSD CTSH CTSL CTSZ CYB5R2 CYCS DCXR DDAH1 DDX20 DEFB121 DEFB125 DEFB126 DEFB127 DEFB129 DNAJB9 DNASE2 DPCD DPP4 DPP7 DYNLL2 EDDM3A EDDM3B EEF1A1 EEF2 EFEMP1 EFTUD2 ENOPH1 ENPP3 EPHB6 EPM2AIP1 ERP29 EZR F11R FABP5 FCGBP FH FKBP4 FMOD FNTA FSTL1 FUCA1 FUCA2 GALNS GAPDH GDI1 GGCT GGT1 GLA GLIPR1L1 GLIPR2 GLO1 GLT8D2 GM2A GMPR GMPS GNB2 GNPDA1 GNPTG GOT1 GP2 GPX4 GSN GSR GSS GSTM3 GSTM4 GSTP1 H1-6 H2BC1 HDDC2 HDHD2 HEBP2 HINT1 HIRIP3 HMGCR HPRT1 HPX HSP90AB1 HSP90B1 HSPA13 HSPA1L HSPA2 HSPA4 HSPA5 HSPA6 HSPA8 HYOU1 IDH1 IGFBP2 IGFBP4 IGFBP5 IL33R IL6ST ITM2B JCHAIN JMJD4 KLB KLK11 KLK2 KLK3 KPNB1 KRT18 KRT2 KRT73 KRT9 LAMB2 LAMC1 LAMP1 LAP3 LCE1F LCN1 LCN15 LDHA LDHAL6B LDHB LDHC LGALS3 LGALS3BP LGMN LIFR LINGO2 LIPG LMAN2 LPL LPO LRG1 LYPD3 LYZ LZTFL1 MAN1A1 MAN2A1 MANBA MARK4 MCFD2 MDH1 MDH2 ME1 MIF MINPP1 MME MMP2 MPZL1 MSMB MYDGF MYH9 NANS NAP1L1 NAPA NEU1 NIBAN1 NIT1 NME9 NOX3 NPEPPS NRP1 NT5C2 NUCB1 NUCB2 NUTF2 OCA2 OLFM4 ORM2 OS9 OTUD3 P4HB PAEP PAFAH1B2 PARK7 PATE1 PATE2 PCBD1 PCYT2 PDE3A PDGFA PDIA3 PDIA4 PDXK PEBP1 PEBP4 PEPD PFKP PFN1 PGAM2 PGC PGD PGK1 PGK2 PGLS PHGDH PIGR PIP PIWIL1 PLA1A PLA2G2A PLBD2 PLS1 PLS3 PNP PPIA PPIB PPP1R7 PRDX2 PRDX4 PRDX6 PRKACA PRKACG PRKAR2A PRSS22 PRSS8 PSMA2 PSMA3 PSMA4 PSMA5 PSMA6 PSMA7 PSMB1 PSMB3 PSMB4 PSMB5 PSMB6 PSMB7 PSMD12 PTGR1 PTN PTPRF PYGB QPCT QSOX1 RAB10 RAB27A RAB27B RAB2B RAB3A RAB3B RAB3D RAB7A RAD23B RALGPS1 REG3G RHBDF1 RHOA RLN2 RNASE1 RNASE13 RNASE4 RNH1 RPL11 RPLP0 RPLP1 RPLP2 RPS5 RTL9 RUVBL1 S100A11 S100A9 SCG2 SCGB1A1 SCGB1D2 SCGB2A1 SCPEP1 SDCBP SEMA3C SEMA3D SEMG2 SERPINF2 SFN SHISA5 SIAE SIL1 SIRT7 SLC2A5 SLC38A5 SLPI SMPDL3A SMS SOD1 SOD3 SORD SPINK2 SPINT1 SPINT3 SPOCK1 SPR SRI SRPRB ST13 ST6GAL1 STEAP4 STXBP3 TCP1 TFG TGM4 TGM7 THBS1 THBS4 TIMP2 TIMP3 TKTL1 TLN1 TMBIM1 TMPRSS2 TPD52 TRAP1 TRMT11 TSG101 TSN TSNAX TSPAN1 TSPAN6 TSPAN8 TTYH3 TUBA1B TUBB TUBB4B TWSG1 TXN TXNDC17 UBA1 UGDH VAT1 VCP VTN VWA1 WARS1 WFDC12 WFDC2 WFDC9 XPNPEP1 YWHAB YWHAE YWHAG YWHAQ ZBTB39 ZG16B ZMYND10 ZNHIT6 ZPBP

Column: 12864_2018_4872_MOESM5_ESM.xls-Table_S5-CommonName
Caption: For interspecies analysis, we compared the normalized RIA values of peptides from **5**  Tables S5-S12. The seminal fluid peptides identified from each human individual that underwent MS/MS using the MSDaPl program. ST5 A parsimonious list of SFPs inferred from MSDaPl for human 1. ST6 A parsimonious list of SFPs inferred from MSDaPl for human 2. ST7 A parsimonious list of SFPs inferred from MSDaPl for human 3. ST8 A parsimonious list of SFPs inferred from MSDaPl for human 4. ST9 A parsimonious list of SFPs inferred from MSDaPl for human 5. ST10 A parsimonious list of SFPs inferred from MSDaPl for human 6. ST11 A parsimonious list of SFPs inferred from MSDaPl for human 7. ST12 A parsimonious list of SFPs inferred from MSDaPl for human 8. (XLS 744 kb)
Genes (435): ABRACL ACAT2 ACE ACR ACRBP ACRV1 ACTBL2 ACTN4 ADAMTS1 ADH5 AGRN AGT AHCY AKR1A1 AKR1B1 ALCAM ALDH1A1 ALDH1A3 ANG ANPEP ANXA1 ANXA11 ANXA3 ANXA5 ANXA6 APCS APLP2 APOA1 APOH APPL1 APRT ARHGDIA ASRGL1 AZGP1 B4GALT1 BASP1 BBS10 BCAM BKGD BLMH BPIFB1 BPIFB2 BSPH1 C3 C9 CA2 CA4 CAB39L CABYR CACNA2D1 CALR CAMP CANT1 CAPN1 CAPNS1 CAPZA1 CAPZA2 CARTPT CBLN4 CCT2 CCT3 CCT4 CCT5 CCT6A CCT7 CCT8 CD14 CD38 CD59 CD63 CDH1 CES5A CFL1 CGA CHST1 CKB CLIC1 CLIC4 CLN5 CLSTN1 CLTC CNDP2 CNP COPG1 CPE CPM CPNE3 CREG1 CRISP1 CRISPLD1 CRISPLD2 CRTAC1 CRYM CST3 CST4 CST6 CSTB CTBS CTSB CTSD CTSH CTSL CTSZ CYB5R2 CYCS DCXR DDAH1 DDX20 DEFB121 DEFB125 DEFB126 DEFB127 DEFB129 DNAJB9 DNASE2 DPCD DPP4 DPP7 DYNLL2 EDDM3A EDDM3B EEF1A1 EEF2 EFEMP1 EFTUD2 ENOPH1 ENPP3 EPHB6 EPM2AIP1 ERP29 EZR F11R FABP5 FCGBP FH FKBP4 FMOD FNTA FSTL1 FUCA1 FUCA2 GALNS GAPDH GDI1 GGCT GGT1 GLA GLIPR1L1 GLIPR2 GLO1 GLT8D2 GM2A GMPR GMPS GNB2 GNPDA1 GNPTG GOT1 GP2 GPX4 GSN GSR GSS GSTM3 GSTM4 GSTP1 H1-6 H2BC1 HDDC2 HDHD2 HEBP2 HINT1 HIRIP3 HMGCR HPRT1 HPX HSP90AB1 HSP90B1 HSPA13 HSPA1L HSPA2 HSPA4 HSPA5 HSPA6 HSPA8 HYOU1 IDH1 IGFBP2 IGFBP4 IGFBP5 IL33R IL6ST ITM2B JCHAIN JMJD4 KLB KLK11 KLK2 KLK3 KPNB1 KRT18 KRT2 KRT73 KRT9 LAMB2 LAMC1 LAMP1 LAP3 LCE1F LCN1 LCN15 LDHA LDHAL6B LDHB LDHC LGALS3 LGALS3BP LGMN LIFR LINGO2 LIPG LMAN2 LPL LPO LRG1 LYPD3 LYZ LZTFL1 MAN1A1 MAN2A1 MANBA MARK4 MCFD2 MDH1 MDH2 ME1 MIF MINPP1 MME MMP2 MPZL1 MSMB MYDGF MYH9 NANS NAP1L1 NAPA NEU1 NIBAN1 NIT1 NME9 NOX3 NPEPPS NRP1 NT5C2 NUCB1 NUCB2 NUTF2 OLFM4 ORM2 OS9 OTUD3 P4HB PAEP PAFAH1B2 PARK7 PATE1 PATE2 PCBD1 PCYT2 PDE3A PDGFA PDIA3 PDIA4 PDXK PEBP1 PEBP4 PEPD PFKP PFN1 PGAM2 PGC PGD PGK1 PGK2 PGLS PHGDH PIGR PIP PIWIL1 PLA1A PLA2G2A PLBD2 PLS1 PLS3 PNP PPIA PPIB PPP1R7 PRDX2 PRDX4 PRDX6 PRKACA PRKACG PRKAR2A PRSS22 PRSS8 PSMA2 PSMA3 PSMA4 PSMA5 PSMA6 PSMA7 PSMB1 PSMB3 PSMB4 PSMB5 PSMB6 PSMB7 PSMD12 PTGR1 PTN PTPRF PYGB QPCT QSOX1 RAB10 RAB27A RAB27B RAB2B RAB3A RAB3B RAB3D RAB7A RAD23B RALGPS1 REG3G RHBDF1 RHOA RLN2 RNASE1 RNASE13 RNASE4 RNH1 RPL11 RPLP0 RPLP1 RPLP2 RPS5 RTL9 RUVBL1 S100A11 S100A9 SCG2 SCGB1A1 SCGB1D2 SCGB2A1 SCPEP1 SDCBP SEMA3C SEMA3D SEMG2 SERPINF2 SFN SHISA5 SIAE SIL1 SIRT7 SLC2A5 SLC38A5 SLPI SMPDL3A SMS SOD1 SOD3 SORD SPINK2 SPINT1 SPINT3 SPOCK1 SPR SRI SRPRB ST13 ST6GAL1 STEAP4 STXBP3 TCP1 TFG TGM4 TGM7 THBS1 THBS4 TIMP2 TIMP3 TKTL1 TLN1 TMBIM1 TMPRSS2 TPD52 TRAP1 TRMT11 TSG101 TSN TSNAX TSPAN1 TSPAN6 TSPAN8 TTYH3 TUBA1B TUBB TUBB4B TWSG1 TXN TXNDC17 UBA1 UGDH VAT1 VCP VTN VWA1 WARS1 WFDC12 WFDC2 WFDC9 XPNPEP1 YWHAB YWHAE YWHAG YWHAQ ZBTB39 ZG16B ZMYND10 ZNHIT6 ZPBP

Column: 12864_2018_4872_MOESM5_ESM.xls-Table_S6-CommonName
Genes (279): ACE ACR ACRBP ACTBL2 ACTR1A ADAMTS1 ADGRA2 AGRN AGT AHCY AKAP4 AKR1A1 AKR1B1 ALDH4A1 ANKRD18A ANPEP ANXA1 ANXA3 ANXA5 AP3B1 APCS APLP2 ARHGDIA AZGP1 B4GALNT1 B4GALT1 BBS10 BCL11B BGN BPIFB2 BRINP2 BTN2A2 C3 CA2 CALR CAMP CANT1 CBLN4 CCT2 CCT4 CCT5 CCT6A CCT7 CCT8 CD300A CD38 CD59 CD63 CDH1 CFL1 CIC CKB CLN5 CLSTN1 CNDP2 COL21A1 CPE CPM CPVL CREG1 CRISP1 CRISPLD2 CRTAC1 CRYM CST3 CST4 CST6 CSTB CTBS CTSB CTSD CTSF CTSL CTSZ CUTC CYB5R2 CYCS DCXR DNAH5 DNAJC3 DNASE2 DPCD DPP4 DPP7 EDDM3A EDDM3B EEA1 EEF1A1 EEF2 EFEMP1 EXOC3L4 EZR F11R FCGBP FER1L6 FH FKBP4 FOXC1 FSTL1 FUCA1 GAPDH GGH GLA GM2A GNLY GNPTG GOT1 GP2 GSN GSR GSTM3 GSTP1 GSTT2 H2BC1 HDDC2 HEBP2 HELT HEPHL1 HINT1 HK2 HPX HSP90AB1 HSP90B1 HSPA13 HSPA1L HSPA2 HSPA4 HSPA5 HSPA6 HSPA8 HYOU1 IDH1 IL6ST KCNT2 KIFAP3 KLK11 KLK2 KLK3 LAMB2 LAMC1 LAMP1 LDHA LDHAL6B LDHB LDHC LGALS3BP LGMN LIPG LPL LRG1 LYZ MAN2B1 MANBA MCFD2 MDH1 MDH2 MEGF11 MIF MINPP1 MISP MME MMP2 MSMB NEDD8 NEU1 NME9 NPEPPS NRP1 NUCB1 NUCB2 NUTF2 NYNRIN OLFM2 OLFM4 ORM2 OS9 P4HB PAEP PARK7 PATE1 PDIA3 PEBP1 PEBP4 PFN1 PGAM2 PGC PGD PGK1 PGK2 PHGDH PIGR PIP PLA1A PLBD2 PNP PODXL2 PPIA PPIB PPIC PPOX PPP1R7 PRDX2 PRDX4 PRDX6 PRKACA PRKACG PRKAR2A PRSS8 PSMA2 PSMA3 PSMA4 PSMA5 PSMA6 PSMB1 PSMB3 PSMB4 PSMB6 PSMD5 QSOX1 RAB10 RAB27A RAB3A RAB3B RAB3D RECQL REG3G RHOA RNASE4 RNF217 RPLP1 RUVBL1 RUVBL2 S100A11 S100A12 S100A6 S100A8 S100A9 SCG2 SCPEP1 SDCBP SDF4 SEMA3C SEMG2 SERPINF2 SIAE SIL1 SLC2A5 SLPI SMPDL3A SOD3 SORD STAT6 TBX19 TDRD6 TGM3 TGM4 THBS4 TMPRSS2 TNRC18 TRAF7 TRAP1 TSN TUBB4B TWSG1 TXN UBA1 VCP VTN VWA1 WARS1 YTHDC2 YWHAE YWHAG YWHAQ ZC3H7A ZG16B ZNHIT6 ZP1 ZPBP

Column: 12864_2018_4872_MOESM5_ESM.xls-Table_S7-CommonName
Genes (289): ACAT2 ACE ACR ACTBL2 ACTN4 ADAMTS1 ADH5 AGRN AGT AHCY AKR1B1 ANG ANPEP ANXA1 ANXA3 ANXA5 AP3B1 APCS APLP2 APOA1 APOA2 APOH ARHGDIA AZGP1 B4GALT1 BBS10 BLMH BNC1 C3 CA2 CALR CAMP CANT1 CAPN1 CCT4 CCT6A CCT7 CD38 CD59 CD63 CDH1 CES5A CFL1 CGA CKB CLN5 CLSTN1 CNDP2 CNP CPD CPE CPM CREG1 CRISP1 CRISPLD1 CRISPLD2 CRKL CRTAC1 CRYM CST3 CST4 CST6 CSTB CTBS CTSB CTSD CTSF CTSH CTSL CTSZ DCX DCXR DEFB129 DHX8 DNAJB9 DNASE2 DPP4 DPP7 EDDM3A EDDM3B EEF1A1 EEF2 EFEMP1 EPHB6 ERBB3 EZR F11R FAM3D FCGBP FGA FHOD1 FKBP4 FMOD FSTL1 FUCA1 GABPA GAPDH GLA GLO1 GLT8D2 GM2A GNPTG GP2 GPX3 GSN GSR GSTM3 GSTM4 GSTP1 GSTT2 H2BC1 HINT1 HIRIP3 HP HPX HSP90AB1 HSP90B1 HSPA13 HSPA2 HSPA5 HSPA6 HSPA8 HYOU1 IDH1 IGFBP2 IGFBP4 IGFBP5 IL33R ITM2B JCHAIN KANSL3 KATNB1 KLHDC1 KLHL12 KLK11 KLK2 KLK3 KRT9 LAMB2 LAMC1 LAMP1 LAP3 LDHA LDHAL6B LDHB LDHC LGALS3BP LGMN LIPG LPL LRG1 LRP2 MAN1A2 MAN2B1 MANBA MCFD2 MDH1 MDH2 MEFV MIF MINPP1 MME MMP2 MSMB NECTIN1 NEU1 NME3 NME9 NOXO1 NSF NUCB1 NUCB2 OLFM4 ORM2 OS9 P4HB PAEP PARK7 PATE1 PATE2 PDIA3 PEBP1 PEBP4 PFN1 PGC PGD PGK1 PGK2 PHGDH PIGR PIP PIWIL1 PLA1A PLA2G2A PLS1 PLTP PNP POLR1B PPIA PPIB PPP4R1 PRDX2 PRDX4 PRDX6 PRKAR2A PRSS8 PSMA2 PSMA4 PSMA5 PSMA6 PSMB1 PSMB3 PSMB4 PTN PTPRD QSOX1 RAB27A RAB27B RAB2B RAB33B RAB3A RAB3B RAB3D RALGPS1 RBP4 RHO RHOA RNASE1 RNASE4 RNH1 RPLP2 S100A11 S100A7 SCGB1A1 SCPEP1 SDCBP SEL1L2 SEMA3C SEMG2 SERPINF2 SFN SH3BP4 SHISA5 SIAE SIL1 SLCO2A1 SLPI SMPDL3A SOD1 SOD3 SORD SPINK2 SPINT3 SPOCK1 SPOCK3 ST13 TBC1D2B TCN2 TGM4 THBS1 THBS4 TIMP2 TIMP3 TMBIM1 TMEM198 TMPRSS2 TOB2 TRAP1 TSN TSPAN1 TSPAN6 TWSG1 TXN UBA1 VCP VPS36 VTN VWA1 WDR11 WFDC2 YWHAB YWHAE YWHAG YWHAQ ZC3H7A ZC3HC1 ZG16B ZNF189 ZNHIT6

Column: 12864_2018_4872_MOESM5_ESM.xls-Table_S8-CommonName
Genes (379): ACAT2 ACE ACP5 ACR ACRBP ACRV1 ACTBL2 ACTN4 ADAM29 ADAMTS1 AGA AGPS AGRN AGT AGXT2 AHCY AKR1B1 ALCAM ANG ANPEP ANXA1 ANXA3 ANXA5 APLP2 APOA1 APOH ARHGDIA ARHGDIB ART3 ASRGL1 ATP5F1A AZGP1 AZU1 B4GALT1 BASP1 BEND2 BGN BLMH BNC2 BPIFB2 BSPH1 C1orf56 C3 CA2 CA4 CABYR CACNA2D1 CALR CAMP CANT1 CAPZA1 CAT CCT2 CCT3 CCT4 CCT5 CCT6A CCT7 CCT8 CD14 CD38 CD59 CD63 CDH1 CEP120 CES5A CFL1 CGA CKB CLN5 CLSTN1 CNDP2 CNP COL21A1 CPD CPE CPM CPNE3 CREG1 CRISP1 CRISPLD2 CRTAC1 CST2 CST3 CST4 CST6 CSTB CTBS CTSB CTSD CTSF CTSG CTSH CTSL CTSZ CXorf38 CYB5R2 CYCS DAG1 DCXR DDAH1 DDX20 DEFB121 DEFB127 DEFB129 DEFB131A DNAJB9 DNAJC3 DNASE2 DPCD DPP3 DPP4 DPP7 DYNLL2 EDDM3A EDDM3B EEF1A1 EEF2 EFEMP1 ELANE EPHB6 EZR FABP5 FAM227B FBXO9 FCGBP FH FKBP4 FSTL1 FUCA1 GALNS GAPDH GAPDHS GDI1 GGH GGT1 GLA GLO1 GM2A GNPDA1 GOT1 GSN GSR GSTM3 GSTP1 GTF3C3 H1-5 H1-6 H2AX H2BC1 H6PD HADHA HDDC2 HEBP2 HGFAC HINT1 HP HPX HSP90AB1 HSP90B1 HSPA13 HSPA1L HSPA2 HSPA5 HSPA6 HSPA8 HSPE1 HYOU1 IDH1 IFTAP IGFBP2 IGFBP4 IL1R1 IL6ST ITM2B JCHAIN KANSL3 KEAP1 KLK11 KLK2 KLK3 KRT2 KRT9 LAMB2 LAMC1 LAMP1 LAP3 LCN1 LDHA LDHAL6B LDHB LDHC LGALS3 LGALS3BP LGMN LIFR LINGO2 LIPG LMAN2 LPL LRG1 LYPD3 LYZ LYZL4 LYZL6 MANBA MCFD2 MCM3AP MCM4 MDH1 MDH2 ME1 MIF MINPP1 MISP MME MMP2 MMP7 MMP9 MSMB MSN NAPA NEU1 NIT1 NME9 NRP1 NUCB1 NUCB2 NUDCD2 NUTF2 OLFM2 OLFM4 ORM2 OS9 P4HB PAEP PARK7 PATE1 PATE2 PATE3 PCDHB1 PCYT2 PDIA3 PDXK PEBP1 PEBP4 PFN1 PGAM2 PGC PGD PGK1 PGK2 PGM2 PHGDH PI15 PIGR PIP PITPNA PIWIL1 PLA1A PLA2G2A PLBD2 PLS1 PLS3 PNP PPIA PPIB PPP1R26 PPP1R7 PRDX2 PRDX4 PRDX6 PRKACG PRKAR2A PRSS8 PSMA2 PSMA3 PSMA4 PSMA5 PSMA6 PSMB1 PSMB3 PSMB4 PSMB6 PTGR1 PTPRF PWWP3B QPCT QSOX1 RAB10 RAB27A RAB27B RAB2B RAB3A RAB3B RAB3D RALGPS1 RARRES2 REEP3 REG3G RHOA RNASE1 RNASE3 RNASE4 RNH1 RPL6 RPLP1 RTKN RUSC1 S100A11 S100A12 S100A6 S100A8 S100A9 SCGB1D2 SCPEP1 SDCBP SDF4 SEMA3C SEMG2 SERPINF2 SFN SHISA5 SIAE SIL1 SLPI SMPDL3A SMS SOD1 SOD3 SORD SOX18 SPINK2 SPINT1 SPINT3 SPOCK1 SPR SRRT SSNA1 ST13 STEAP4 TCP1 TDRD6 TGM4 THBS1 THBS4 TIMP2 TIMP3 TMBIM1 TMPRSS2 TOB2 TOMM70 TRAP1 TSG101 TSN TSPAN1 TSPAN6 TUBB TUBB4B TWSG1 TXN UBA1 UTP4 VARS1 VAT1 VCP VTN VWA1 WARS1 WFDC2 WFDC9 XPNPEP1 YWHAB YWHAE YWHAG YWHAQ ZG16B ZNHIT6 ZPBP

Column: 12864_2018_4872_MOESM5_ESM.xls-Table_S9-CommonName
Genes (296): ACAT1 ACAT2 ACE ACR ACRBP ACRV1 ACTBL2 ACTN4 ADAMTS1 ADH5 ADNP AGRN AGT AHCY AKR1B1 ALDH1A1 ANG ANPEP ANXA1 ANXA3 ANXA5 AOX1 APCS APLP2 APOA1 APOA2 APOH ARNT ASRGL1 AZGP1 B4GALT1 BASP1 BPIFB2 BSPH1 C3 C9 CA2 CABYR CACNA2D1 CALR CAMP CANT1 CAPN1 CCT2 CCT3 CCT4 CCT6A CCT7 CCT8 CD38 CD59 CD63 CDH1 CES5A CFL1 CKB CLN5 CLSTN1 CNDP2 COL21A1 CPD CPE CPM CPNE3 CREG1 CRISP1 CRISPLD1 CRISPLD2 CRTAC1 CST3 CST4 CST6 CTBS CTR9 CTSB CTSD CTSF CTSH CTSL CTSZ CYB5R2 CYCS DCXR DEFB121 DEFB129 DMC1 DNAJC3 DNASE2 DPP4 DPP7 DTNB EDDM3A EDDM3B EEF1A1 EEF2 EFEMP1 EZR F11R FAM227B FCGBP FH FMOD FRYL FSTL1 FUCA1 GAPDH GGH GLA GLO1 GM2A GNB5 GNPTG GOT1 GP2 GSTM3 GSTO1 GSTP1 H2BC1 HINT1 HLA-DMB HPX HSP90AB1 HSP90B1 HSPA13 HSPA2 HSPA5 HSPA6 HSPA8 HYOU1 IDH1 IGFBP2 IGFBP4 IGFBP5 IL6ST ITM2B JCHAIN KANSL3 KIF23 KLK11 KLK2 KLK3 KPNB1 KRT9 KRTAP5-1 LAMA1 LAMB2 LAMC1 LAMP1 LCN1 LDHA LDHAL6B LDHB LDHC LGALS3BP LGMN LINGO2 LIPG LPL LRG1 LYPD3 LYZ LYZL6 MANBA MCFD2 MDH1 MDH2 ME1 MIF MINPP1 MME MMP2 MSMB NEU1 NME9 NUCB1 NUCB2 OLFM2 OLFM4 ORM2 OS9 P4HB PAEP PARK7 PATE1 PATE2 PCYT2 PDIA3 PEBP1 PEBP4 PFN1 PGC PGD PGK1 PGK2 PHGDH PIGH PIGR PIP PLA1A PLBD2 PLS1 PLS3 PNP PPIA PPIB PPP1R7 PRDX2 PRDX6 PRKACG PRKAR2A PRSS8 PSMA2 PSMA4 PSMA5 PSMA6 PSMB1 PSMB3 PSMB4 PSMB6 PTGR1 QSOX1 RAB10 RAB27A RAB27B RBL2 RCN1 REG3G RHO RHOA RHOBTB3 RMND1 RNASE1 RNASE4 RNH1 RP1 RPLP1 RPLP2 S100A11 S100A7 S100A8 S100A9 SCG2 SCGB1A1 SCPEP1 SDCBP SDF4 SEMG2 SERPINF2 SFN SIAE SIL1 SLC7A13 SLPI SOD1 SOD3 SORD SOX18 SPINK2 SPINT3 SPR SRPX TCP1 TGM4 THBS1 THBS4 TIMP2 TIMP3 TIPE1 TMEM198 TMEM266 TMPRSS2 TRAP1 TSN TSPAN1 TUBB TUBB4B TWSG1 TXN UBA1 VCP VTN VWA1 WARS1 WDCP WFDC2 XPNPEP3 YWHAB YWHAE YWHAG YWHAQ ZG16B ZNF263 ZNF616 ZNHIT6 ZPBP ZWINT

Column: 12864_2018_4872_MOESM5_ESM.xls-Table_S10-CommonName
Genes (366): ACAT2 ACE ACO1 ACR ACRBP ACRV1 ACTBL2 ACTN4 ADAMTS1 ADGRG1 ADH5 AGRN AGT AHCY AKR1A1 AKR1B1 ALCAM ANG ANOS1 ANPEP ANXA1 ANXA11 ANXA3 ANXA5 APLP2 APOA1 APOH APRT ARHGAP29 ARHGDIA ATIC AZGP1 B4GALT1 BASP1 BBS10 BCAM BGN BKGD BPIFB2 BSPH1 C3 CA2 CACNA2D1 CALR CAMP CANT1 CAPN1 CAPNS1 CAPZA1 CARTPT CCN1 CCT2 CCT3 CCT4 CCT6A CCT7 CD38 CD59 CD63 CDH1 CES5A CFL1 CGA CIB2 CKB CLIC1 CLN5 CLP1 CLSTN1 CNDP2 CNP COL12A1 COL21A1 COPG1 CPD CPE CPM CPNE3 CREG1 CRISP1 CRISPLD1 CRISPLD2 CRTAC1 CRYM CST3 CST4 CST8 CSTB CTBS CTSB CTSD CTSF CTSH CTSL CTSZ DCX DCXR DDAH1 DDX20 DEFB121 DLGAP3 DLX3 DNAJB9 DNASE2 DPP4 DPP7 EDDM3A EDDM3B EEF1A1 EEF2 EFEMP1 EIF2B1 ELANE ENOPH1 ERN1 ETFDH EZR F11R FABP5 FBXO31 FCGBP FDPS FH FKBP4 FMOD FSTL1 FUCA1 FUCA2 GAPDH GGT1 GLA GLO1 GM2A GMPR GNB2 GNMT GOT1 GP2 GPX3 GSN GSR GSS GSTM3 GSTM4 GSTO1 GSTP1 GSTT1 GSTT2 H2BC1 HADHB HEBP2 HINT1 HP HPX HSD17B13 HSP90AB1 HSP90B1 HSPA13 HSPA2 HSPA5 HSPA6 HSPA8 HYOU1 IDH1 IGFBP2 IGFBP4 IGFBP5 IRS4 ITM2B KLK11 KLK2 KLK3 KPNB1 KRT13 KRT18 LAMB2 LAMC1 LAMP1 LCN1 LDHA LDHAL6B LDHB LDHC LGALS3 LGALS3BP LGMN LIFR LINGO2 LIPA LIPG LPL LRG1 LTA4H LYPD3 LYSMD2 LYZ MAN2A1 MAN2B1 MANBA MCFD2 MDH1 MDH2 ME1 MIF MINPP1 MISP MME MMP2 MPZL1 MSMB MYH9 NEU1 NIBAN1 NME9 NPR3 NUCB1 NUCB2 NUDCD2 NUTF2 OLFM4 OR51E2 ORM2 OS9 P4HB PAEP PARK7 PATE1 PATE2 PCBD1 PDGFA PDIA3 PDIA4 PEBP1 PEBP4 PEPD PFN1 PGC PGD PGK1 PGK2 PGM2 PHGDH PIGR PIP PITPNA PLA1A PLBD2 PLS1 PLS3 PNP PODXL2 PPIA PPIB PPP1R7 PRDX2 PRDX4 PRDX6 PRELP PRKAR2A PRSS8 PSMA2 PSMA3 PSMA4 PSMA5 PSMA6 PSMB1 PSMB3 PSMB4 PSMB6 PSMB7 PTGR1 PTN PTPRF PYGB QSOX1 RAB10 RAB27A RAB27B RAB33B RAB3A RAB3B RAB3D RALGPS1 REG3G RHO RHOA RHOQ RNASE1 RNASE4 RNH1 RPLP2 RYR1 S100A11 S100A6 S100A7 S100A8 S100A9 SCGB1A1 SCPEP1 SDCBP SDF4 SEMA3C SEMG2 SERPINF2 SFN SHISA5 SIAE SIL1 SKIC8 SLC15A2 SLCO2A1 SLPI SMPDL3A SMS SOD1 SOD3 SORD SPINK2 SPINT1 SPINT3 SPOCK1 SPOCK3 SRI SRPX ST6GAL1 STEAP4 STXBP3 TGM4 THBS1 THBS4 THEMIS TIMP2 TIMP3 TLN1 TMBIM1 TMEM198 TMPRSS2 TPD52 TRAP1 TSG101 TSN TSNAX TSPAN1 TSPAN6 TSPYL6 TTYH3 TUBB4B TWSG1 TXN UBA1 UBQLN2 UGDH VAT1 VCP VILL VTN VWA1 WARS1 WFDC2 XPNPEP1 YWHAB YWHAE YWHAG YWHAQ ZG16B ZNHIT6

Column: 12864_2018_4872_MOESM5_ESM.xls-Table_S11-CommonName
Genes (288): ACE ACO1 ACRBP ACTBL2 ACTN4 ADAMTS1 ADH5 AGRN AGT AHCY AKAP4 AKR1A1 AKR1B1 ALDOC ANPEP ANXA1 ANXA3 ANXA5 APCS APLP2 ARHGAP11A ARHGDIA AZGP1 B4GALNT1 B4GALT1 BASP1 BBS10 BPIFB2 C1orf56 C3 CA2 CACNA2D1 CALR CAMP CANT1 CAPN1 CAPNS1 CCT2 CCT4 CCT5 CCT6A CCT7 CD38 CD59 CD63 CDH1 CES5A CFL1 CHD1 CKB CLGN CLN5 CLSTN1 CNDP2 CNP COL21A1 COL4A4 COMP CPD CPE CPM CREG1 CRISP1 CRISPLD1 CRISPLD2 CRTAC1 CRYM CST3 CST4 CSTB CTBS CTSB CTSD CTSL CTSZ DCXR DDAH1 DNAJC3 DNASE2 DPP4 DPP7 EDDM3A EDDM3B EEF1A1 EEF2 EFEMP1 EPHB6 EZR F11R FCGBP FKBP4 FMOD FNTA FSTL1 FUCA1 FUCA2 GAPDH GGH GGT1 GLA GLO1 GM2A GOT1 GP2 GSN GSR GSTM3 GSTP1 GSTT2 H2BC1 HDDC2 HEBP2 HINT1 HPX HSP90AB1 HSP90B1 HSPA13 HSPA2 HSPA5 HSPA6 HSPA8 HYOU1 IDH1 IGFBP2 IGFBP5 IL3 IL6ST INTS8 KIF14 KIF23 KLHL12 KLK11 KLK2 KLK3 KRT18 KRT3 LAMB2 LAMC1 LAMP1 LDHA LDHAL6B LDHB LDHC LEMD2 LGALS3BP LGMN LIFR LIPG LPL LRG1 MANBA MANEAL MCFD2 MDH1 MDH2 MIF MINPP1 MME MMP2 MSMB MYH3 MYH9 MYOC NEU1 NFATC2 NIBAN1 NME9 NPEPPS NRP1 NUCB1 NUCB2 NUTF2 OGT OLFM4 ORM2 OS9 OTUD4 P4HB PAEP PARK7 PATE1 PDIA3 PEBP1 PEBP4 PFN1 PGC PGD PGK1 PGK2 PHGDH PIGR PIP PITPNM2 PLA1A PLBD2 PNP PODXL2 PPIA PPIB PPIC PPP1R7 PRDX2 PRDX4 PRDX6 PRKACG PRKAR2A PRR35 PRSS8 PSMA2 PSMA4 PSMA5 PSMA6 PSMB1 PSMB3 PSMB4 PSMB6 PTGR1 PTPRF QSOX1 RAB27A RAB27B RAB2B RAB3A RAB3B RAB3D RALGAPA2 RBP3 REG3G RHOA RMND1 RNASE4 ROBO3 RPLP1 RSBN1 RTN4IP1 S100A11 SCN10A SCPEP1 SDCBP SEMA3C SEMG2 SERPINF2 SFN SHISA5 SIAE SIL1 SKIC3 SLCO2A1 SMPDL3A SOD1 SOD3 SORD SPINT1 SPOCK1 SPR ST6GAL1 TDRD7 TGM3 TGM4 THBS1 THBS4 TIMP2 TMBIM1 TMPRSS2 TNC TRAP1 TSN TSNAX TSPAN6 TSPAN8 TXN UBA1 UNC80 VCP VTN VWA1 WARS1 XPNPEP3 YWHAB YWHAE YWHAG YWHAQ ZC3H7A ZG16B ZNF362 ZNF609 ZPBP ZZEF1

Column: 12864_2018_4872_MOESM5_ESM.xls-Table_S12-CommonName
Genes (355): ABRACL ACAT2 ACE ACR ACRBP ACRV1 ACTBL2 ACTL8 ACTN4 ADAMTS1 ADH5 AGRN AGT AHCY AKAP4 AKR1A1 AKR1B1 ALDH1A1 ANPEP ANXA1 ANXA3 ANXA5 APLP2 APOA1 APOH APRT ATP5F1A ATP5F1B AZGP1 B4GALT1 BBS10 BCAM BLMH BNC2 BPIFA1 BPIFB1 BPIFB2 BSPH1 C1orf56 C3 CA2 CALR CAMP CANT1 CAPN1 CAPNS1 CAPZA1 CASP14 CCDC117 CCT2 CCT3 CCT4 CCT5 CCT6A CCT7 CCT8 CD38 CD59 CD63 CDH1 CES5A CFL1 CGA CKB CLIC1 CLN5 CLSTN1 CLTC CNDP2 CNP COL21A1 COPG1 CPD CPE CPM CPNE3 CREG1 CRISP1 CRISPLD1 CRISPLD2 CRNN CRTAC1 CRYM CST3 CST4 CST6 CSTB CTSB CTSD CTSF CTSH CTSL CTSZ DAG1 DCX DCXR DEFB121 DEFB129 DNAJB9 DNAJC3 DNASE2 DPP4 DYNC1H1 EDDM3A EDDM3B EEF1A1 EEF2 EFEMP1 ENPP3 EZR F11R FABP5 FAM186A FAR2 FCGBP FDPS FKBP4 FLG2 FMOD FSTL1 FUCA1 GAL3ST2 GAPDH GAPDHS GBA1 GFPT1 GGT1 GLA GLO1 GLT8D2 GM2A GMPR GNPTG GOT1 GP2 GPX3 GSN GSR GSTM3 GSTP1 GSTT1 GTF3C3 H2BC1 HEBP2 HINT1 HPX HSP90AB1 HSP90B1 HSPA13 HSPA2 HSPA5 HSPA6 HSPA8 HYOU1 IDH1 IGFBP2 IGFBP4 IGFBP5 IL6ST IQGAP1 ITGB3 ITM2B JCHAIN KANSL3 KLHL12 KLK11 KLK2 KLK3 KPNB1 KRT2 KRT9 LAMB2 LAMC1 LAMP1 LAP3 LCN1 LDHA LDHAL6B LDHB LDHC LGALS3BP LGMN LINGO2 LIPG LPL LRG1 LYZ MANBA MCFD2 MDH1 MDH2 ME1 MIF MINPP1 MME MMP2 MNS1 MPZL1 MSMB MYH9 NANS NAP1L1 NBEA NDE1 NDRG1 NEU1 NIT1 NME3 NME9 NONO NUCB1 NUCB2 NUTF2 OLFM2 OLFM4 OPN3 OR51B6 ORM2 OS9 OTUD4 P4HB PAEP PARK7 PATE1 PATE2 PATE3 PDIA3 PEBP1 PEBP4 PFKP PFN1 PGC PGD PGK1 PGK2 PHGDH PI15 PIGR PIP PITPNA PLA1A PLIN1 PLOD3 PLS1 PLS3 PNP POFUT4 PPIA PPIB PPP1R7 PRDX2 PRDX4 PRDX6 PRKAR2A PRSS21 PRSS8 PSMA2 PSMA4 PSMA5 PSMA6 PSMB1 PSMB3 PSMB4 PTGR1 PTN PTPRJ QSOX1 RAB10 RAB27A RAB27B RAB2B RAB3A RAB3B RAB3D RALGPS1 REG3G RHOA RNASE1 RNASE4 RNH1 RPL30 RPLP1 RPLP2 S100A11 S100A16 S100A6 S100A7 S100A8 S100A9 SCG2 SCGB1A1 SCGB1D2 SCPEP1 SDCBP SDF4 SEMA3C SEMA3F SEMG2 SERPINF2 SFN SHISA5 SIAE SIL1 SLCO2A1 SLPI SOD1 SOD3 SORD SPINK2 SPINT3 SRPRA ST13 SV2A TAF3 TBC1D2B TCP1 TFF1 TFR2 TGM4 THBS1 THBS4 TIMP2 TIMP3 TMBIM1 TMEM198 TMPRSS2 TOB2 TRAP1 TSN TSNAX TSPAN1 TSPAN6 TUBB TUBB4B TWSG1 TXN UBA1 UBQLN2 UGDH VCP VTN VWA1 WARS1 WFDC2 WFDC8 WFDC9 XPNPEP1 YWHAB YWHAE YWHAG YWHAQ ZG16B ZNFX1 ZNHIT6 ZPBP

Column: 12864_2018_Article_4872.nxml--Transcript_ID
Caption: multi-male mating systems (Wilcoxon p values < 0.05). The 40 unique peptides corresponded to 3**2**  Candidate genes identified from the coevol, branch-site, and protein abundance analysesGene nameMYH9CRISP1FLIIPFN1FLNBCDH1HEXBRAP1AARHGDIAAHNAKHSPA8AGTC3MAN2A1PATEPLS1KRT14CAMPCAPN2PPA1COMPADAMTS1IGFBP3SERPINA4AKAP4CLN5DPEP3CTSHHADHAANPEPPLA1AGGT1GSNVPS35FLG2SFRP5LRRC37A2CCT6AMXRA5CPDHRGLTBP3PIPTMPRSS2PARK7SEZ6L2PCYT2CELGSSATP6V1AQDPRPRSS3FAM12BSPINK2PSMB3MDH1YWHAQLYPD3RAP1BKRT1CPEHPXKRT10P76AKR1B1CES5AAZGP1TGM4ANXA5PSMA8CTSL1IDH1PIGRVCPMMEQSOX1LCN2ALBASAH1BTDSERPING1RNASET2
Genes (16): ACP3 ALB DEFB1 KLK3 LCN2 LTF LYZ NPC2 PIP SEMG1 SEMG2 SERPINA5 SLPI SMR3B TGM4 ZG16B

Column: 12864_2018_Article_4872.nxml--Unnamed_2
Genes (81): ADAMTS1 AGT AHNAK AKAP4 AKR1B1 ALB ANPEP ANXA5 ARHGDIA ASAH1 ATP6V1A AZGP1 BTD C3 CAMP CAPN2 CCT6A CDH1 CEL CES5A CLN5 COMP CPD CPE CRISP1 CTSH CTSL DPEP3 EDDM3B FLG2 FLII FLNB GGT1 GSN GSS HADHA HEXB HPX HRG HSPA8 IDH1 IGFBP3 KRT1 KRT10 KRT14 LCN2 LRRC37A2 LTBP3 LYPD3 MAN2A1 MDH1 MME MXRA5 MYH9 PARK7 PATE1 PCYT2 PFN1 PIGR PIP PLA1A PLS1 PPA1 PRSS3 PSMA8 PSMB3 QDPR QSOX1 RAP1A RAP1B RNASET2 SERPINA4 SERPING1 SEZ6L2 SFRP5 SPINK2 TGM4 TMPRSS2 VCP VPS35 YWHAQ

Column: 12864_2018_4872_MOESM6_ESM.xlsx-Contents-Table
Caption: abundances between species. The highly conserved proteins include quiescin sulfhydryl oxidase 1 (QSOX1), peroxiredoxin **6**  Tables S13-S20. The seminal fluid peptides identified from each rhesus macaque individual that underwent MS/MS using the MSDaPl program. ST13 A parsimonious list of SFPs inferred from MSDaPl for rhesus macaque 1. ST14 A parsimonious list of SFPs inferred from MSDaPl for rhesus macaque 2. ST15 A parsimonious list of SFPs inferred from MSDaPl for rhesus macaque 3. ST16 A parsimonious list of SFPs inferred from MSDaPl for rhesus macaque 4. ST17 A parsimonious list of SFPs inferred from MSDaPl for rhesus macaque 5. ST18 A parsimonious list of SFPs inferred from MSDaPl for rhesus macaque 6. ST19 A parsimonious list of SFPs inferred from MSDaPl for rhesus macaque 7. ST20 A parsimonious list of SFPs inferred from MSDaPl for rhesus macaque 8. (XLSX 227 kb)
Genes (7): CADM1 CDK2AP1 IL24 RECK ST13 ST14 ST18
